Paper: PMC10055242 (part 2 of 3)
Source: Rummagene, which extracts columns of genes from supplementary tables. Genes are given as human symbols even where the study used another organism, and not in the table's order.

Column: media-4.xlsx-Innate_T_Cell_Signatures-MAIT_Cytokine_source2
Caption: MAF, and both scored highly for a Tfh cell gene signature (Figure 2C,D, S4C, **Table S3**)
Genes (174): ACTN1, ADAM19, ARF4, ARNT2, B4GALT2, BAK1, BATF, BCL2A1, BHLHA15, BHLHE40, BLM, BYSL, C1orf141, C2CD4A, C2CD4B, CALU, CCL19, CCL20, CCL3, CCND3, CD274, CD40LG, CDC6, CDH3, CHAC1, CHPF, COLEC12, COX17, CPA3, CPD, CPXM1, CSF1, CTLA4, CYCS, CYTIP, DCUN1D3, DDX21, DESI1, DNAJA4, DNAJB11, DUSP5, DUSP6, EFR3B, ENO1, ETV5, FASLG, FES, FEZ1, FGFR1OP2, FICD, FOSL1, FOXD1, FOXP4, FURIN, GAL3ST2, GAREM2, GNA15, GPR34, GZMA, GZMB, GZMH, HAPLN3, HAVCR2, HBEGF, HDAC9, HIF1A, HK2, HSPD1, ICAM1, ICOS, IDO1, IER3, IFNG, IGFN1, IKBIP, IL10, IL11, IL12RB2, IL13, IL17F, IL21, IL26, IL2RA, IL32, IRF8, KBTBD8, KDELR2, KSR1, LAG3, LIF, LRRC59, LTA, MAGOHB, MAP3K8, MFSD2A, MMD, MPDU1, MT1E, MTHFD2, MXD1, MYDGF, MYO1B, MZB1, NABP1, NAMPT, NCAM1, NDFIP2, NFKBIA, NFKBIZ, NME1, NOP16, ODC1, OSM, P2RX5, PAICS, PDCD1, PDE4A, PDIA5, PIM1, PLEK, PMVK, PSMA6, PSMD14, PYCR1, RAB29, RASD1, RCAN2, RGS1, RGS16, RPL23A, RPS14, RRP12, SEC23B, SEC24A, SEC61A1, SEC61B, SEC61G, SELENOI, SELENOK, SEMA7A, SHPK, SLC16A1, SLC27A2, SLC29A1, SLC35B1, SLC7A1, SLC7A5, SOCS3, STEAP1, STIP1, SURF4, SYTL3, TAX1BP3, TENT5C, TFRC, TIFA, TMEM171, TNF, TNFAIP8, TNFRSF18, TNFRSF1B, TNFRSF8, TNFRSF9, TP53INP2, TPX2, TRAF4, TRIB1, TUBA1B, TUBA1C, TWIST1, TXNDC5, UBALD2, WARS1, ZC3H12A

Column: media-4.xlsx-B_Cell_Signatures-B_cell_surface_signature_S2
Caption: MAF, and both scored highly for a Tfh cell gene signature (Figure 2C,D, S4C, **Table S3**)
Genes (169): ABCA8, ABCB4, ADAM28, ADAM7, ADGRB3, ADGRF5, ADGRL2, ADGRL3, ADGRV1, AGTR1, ARHGAP42, ASTN1, AVPR1A, BTC, BTLA, C11orf87, CADM2, CALHM6, CCR6, CCR9, CD180, CD19, CD200, CD22, CD24, CD37, CD52, CD72, CD79A, CD79B, CDH5, CELSR1, CHL1, CHRM2, CHRNB4, CLCA4, CLDN8, CNR1, CNTNAP3, CR2, CSMD1, CSPG4, CXADR, CXCR5, DCC, EDNRB, EGF, EPHA3, F2RL3, FCGR2B, FCMR, FCRL1, FCRL2, FCRL3, FCRL5, FLRT2, FREM2, GABBR1, GABRA5, GABRB1, GHR, GJC1, GP5, GPR37, GPR6, GPR85, GPR87, GRM5, GYPA, GYPE, HEPACAM2, HEPH, HHLA2, HLA-DMA, HLA-DOA, HLA-DOB, HLA-DPA1, HLA-DPB1, HLA-DRA, HRH4, HTR1E, IFNLR1, IL13RA2, IL5RA, IMPG2, ITGB6, ITM2C, JAM2, JAM3, KCND2, KCNE4, KCNMB3, LHCGR, LRP1B, LRRC19, LRRTM4, LY9, MC3R, MOGAT2, MS4A1, NCAM2, NLGN1, NLGN4Y, NMBR, NOX4, NPY1R, NRXN3, NT5E, OR11A1, OR12D3, OR1E1, OR2J2, OR2W1, P2RX5, PCDH10, PCDH20, PCDH9, PCDHA3, PCDHB10, PCDHB14, PCDHB15, PCDHB16, PCDHB4, PCDHB8, PDPN, PDZK1IP1, PLD4, PLP1, PLPPR4, POPDC3, PPP1R3A, PTH2R, PTPRK, PTPRR, ROBO2, SCN1A, SCN3A, SELE, SEMA4B, SGCE, SLC12A1, SLC13A1, SLC17A6, SLC24A1, SLC26A7, SLC30A10, SLC44A5, SLC5A7, SLC6A15, SLC6A16, SLITRK6, SSPN, SYT2, TAAR2, TACR3, TAS2R13, TLR10, TM4SF20, TMEFF2, TMEM100, TMEM156, TMEM47, TPTE, TRHDE, TRPC1, TRPC7, TSPAN13, UGT2A3, USH2A

Column: media-4.xlsx-B_Cell_Signatures-GC_DZ
Caption: MAF, and both scored highly for a Tfh cell gene signature (Figure 2C,D, S4C, **Table S3**)
Genes (218): ABCA1, AICDA, ALDH7A1, ALOX5, ANLN, APBB2, APOBEC3B, APOLD1, ARHGAP19, ARHGEF39, ARL6IP1, ARLN, ASPM, ATAD2, ATP6V1G3, ATP8B3, AURKA, AURKB, BACH2, BCR, BIRC5, BLOC1S6, BRD8, BUB1, BUB1B, CARHSP1, CCDC110, CCNA2, CCNB1, CCNB2, CCND3, CCNF, CD27, CDC20, CDC25B, CDC25C, CDCA2, CDCA3, CDCA8, CDK1, CDK13, CDK19, CDKN2C, CDKN2D, CDKN3, CDT1, CENPA, CENPE, CENPF, CEP55, CEP70, CFAP251, CHD7, CKAP2, CKAP5, CKS1B, CLIC4, CRACD, CXCR4, CYTH3, DCK, DEPDC1, DEPDC1B, DEPTOR, DLGAP5, DNASE1, DNMT3B, DSTN, ECT2, ESPL1, EZR, FAM107B, FAM241A, FANCI, FBLN5, FBXO43, FOXM1, FOXO1, GAS2L3, GCSAM, GPSM2, GTSE1, H1-10, H2AC11, H2AX, H2AZ2, HAUS8, HES6, HJURP, HMGB3, HMMR, HRK, IFT122, ISG20, JPT1, KANK2, KIF11, KIF14, KIF18B, KIF20A, KIF22, KIF23, KIF2C, KIF4A, KIFC1, KMT2A, KNL1, KNSTRN, LPP, LSM10, MDM2, MELK, MFHAS1, MKI67, MME, MND1, MXD3, NCAPD2, NCAPG, NCAPH, NDC1, NDC80, NEIL3, NEK2, NUCKS1, NUF2, NUSAP1, OAS1, OIP5, OSBPL10, PAPSS1, PBK, PEG10, PEX5, PGBD5, PIF1, PLK4, POLH, POU2AF1, POU4F1, PPP2R5C, PRC1, PRDM15, PRKAR2B, PRR15, PSIP1, PSRC1, PTP4A2, PTTG1, PXMP2, RABGAP1, RACGAP1, RAD17, RAPGEF2, RBFOX2, RGCC, RNF144B, RNF19B, RNFT2, RPS27L, RRM2B, RUBCNL, RUMY1, S100Z, SAC3D1, SACK1D, SCRN1, SEC14L1, SGCE, SGO2, SGPP1, SKA2, SLC2A5, SLC30A4, SLCO3A1, SMAD1, SMARCA4, SMC4, SNTA1, SPA17, SPAG5, SPDL1, SPIN4, SSBP2, ST14, STK38, STK40, STMN1, SUGCT, SUSD3, SYBU, TACC3, TAPT1, TCF3, TERF2, TJP2, TK1, TMPO, TMSB15A, TMX4, TOP2A, TP53INP1, TPD52, TPX2, TRIM59, TROAP, TTK, TUBB3, TUBB4B, TYMS, UBE2C, UBE2J1, UBE2S, UBR5, WASF3, WNK2, YPEL1, ZNF385B

Column: media-4.xlsx-B_Cell_Signatures-GC_LZ
Caption: MAF, and both scored highly for a Tfh cell gene signature (Figure 2C,D, S4C, **Table S3**)
Genes (201): ABCA6, ABRACL, ACKR3, ADAM8, ADAT2, AKAP5, AKR1A1, AMIGO2, ARMH1, ATIC, ATP6V1C2, BATF, BATF3, BCAR3, BCL2A1, BIRC3, BMI1, BTN2A2, BTN3A3, C1orf115, CALR, CAMTA1, CCL22, CCL3, CCL4, CD40, CD44, CD58, CD72, CD83, CIITA, CLN5, CREM, CYTH1, CYTH4, DDX21, DDX31, DHRS9, DHX33, DIMT1, DUSP10, DUSP2, DUSP22, DUSP4, EBI3, EGR1, EGR2, EGR3, ESR1, FCRL5, FEZ1, FMNL2, GADD45G, GALNT6, GBP1, GLDC, GMDS, GNG8, GNL3, GPR183, HACD2, HDAC9, HES1, HIVEP3, HLA-DOA, HLA-DQA1, HLA-DQB1, HLA-F, HLA-G, HOPX, HSP90AB1, HSP90B1, HSPA5, HTR3A, ICAM1, ICAM2, ICAM3, IER2, IER5, IFI30, IL27RA, IL4I1, IL7, IPO4, IQSEC1, IRF4, ITGB2, JAK3, JAM2, KDM6B, KMO, KYNU, LMO2, LPCAT1, LRRC32, LRRK2, LY75, MACC1, MAN2A2, MAN2B1, MAP3K8, MAPKAPK3, MDFIC, METTL1, MFSD1, MIOS, MKNK2, MPEG1, MRTO4, MTHFD1L, MVP, MYBBP1A, MYC, MYO1C, NABP1, NEDD9, NEIL2, NFKB1, NFKB2, NFKBIA, NFKBIE, NIPA2, NME1, NOC3L, NOP16, NR4A1, NRIP1, NT5C3A, ODAD3, PADI2, PAK1IP1, PARP14, PARP15, PASK, PDCD4, PDGFA, PDIA6, PFAS, PHACTR1, PLAGL1, PLEK, POLR1C, POU6F1, PPAN, PPRC1, PRDM1, PRMT1, PTPN6, PUS7, QTRT1, RAB3GAP2, RAI1, RBBP8NL, RCN1, RGL3, RHEX, RHOBTB3, RNASET2, RPF2, RRP15, RRS1, RSAD1, RSL1D1, SAMSN1, SEMA7A, SGPP2, SIGLEC5, SLAMF1, SLC17A9, SLC19A1, SLC2A3, SLC35F2, SLC39A14, SLC7A6, SMAGP, SNX11, SNX9, SPARCL1, SRM, SSTR2, STAT6, SUB1, SYNGR2, SYNGR3, TAP1, TBL1X, TET3, TLCD1, TM2D3, TMC8, TMEM161A, TNFAIP3, TRAF4, TRIB1, TRMT1, TTC27, TTC3, VASP, WDR4, ZC3H12A, ZNF593

Column: media-4.xlsx-B_Cell_Signatures-Memory_B_cell_surface_signature_S9
Caption: MAF, and both scored highly for a Tfh cell gene signature (Figure 2C,D, S4C, **Table S3**)
Genes (37): ABCA8, ADAM2, ASTN1, CADM2, CCR9, CD52, CHL1, CLDN17, CSMD1, CXADR, EPHA3, FCGR2B, FREM2, GJC1, GLP2R, GRAMD1C, GYPA, ITM2C, JAM3, LINGO1, NCAM2, NKAIN4, NLGN1, NLGN4Y, NOX4, NPY1R, OR11A1, PCDHA3, PTPRR, SCN1A, SORCS3, SSPN, TACR3, TAS2R10, TNFRSF13B, TNFRSF17, TRHDE

Column: media-4.xlsx-B_Cell_Signatures-Naive_B_cell_surface_signature_S8
Caption: MAF, and both scored highly for a Tfh cell gene signature (Figure 2C,D, S4C, **Table S3**)
Genes (54): ADGRF5, BTC, BTLA, CALHM6, CCR6, CD200, CD37, CD72, CDH5, CHRNB4, CLCA4, CNR1, CNTNAP3, CXCR4, EDNRB, FCRL3, GABBR1, GABRE, GHSR, GPR6, GRM5, HHLA2, HLA-DMA, HLA-DOA, HRH4, HTR1E, HVCN1, IL13RA2, IMPG2, ITGB6, JAM2, KCNE4, KCNJ16, KCNMB3, LGR4, MUC15, NRXN3, OR1G1, P2RY14, PCDH20, PCDHB14, PCDHB16, PCDHB4, PLPP5, SELE, SLC24A1, SLC26A3, SLC38A11, SMIM14, TAS2R7, TLCD4, TRHR, TSPAN13, UGT2A3

Column: media-4.xlsx-B_Cell_Signatures-NR4A_activated
Caption: MAF, and both scored highly for a Tfh cell gene signature (Figure 2C,D, S4C, **Table S3**)
Genes (25): BTG1, CD69, CD83, CXCR4, DUSP1, EIF1, FOS, FOSB, FTH1, JUNB, KLF6, LY9, MZB1, NR4A1, NR4A2, PNRC1, PPP1R15A, REL, RPL34, RPS26, RPS29, SLC2A3, TSC22D3, YPEL5, ZNF331

Column: media-4.xlsx-B_Cell_Signatures-Plasma_cell_surface_signature_S3
Caption: MAF, and both scored highly for a Tfh cell gene signature (Figure 2C,D, S4C, **Table S3**)
Genes (24): AMIGO3, CAV1, CCR10, CHRM1, CLPTM1L, DRD4, GP1BB, GPR25, HM13, ICAM2, KCNG2, KCNH1, KCNN3, KRTCAP2, PLPP2, SCARB2, SDC1, SLC16A14, SLC44A1, SLC5A4, TEK, TMEM37, TRAM2, TXNDC15

Column: media-4.xlsx-B_Cell_Signatures-Tonsil_Bm1_2_CD27-
Caption: MAF, and both scored highly for a Tfh cell gene signature (Figure 2C,D, S4C, **Table S3**)
Genes (98): ABCB4, ABHD17B, ADAM19, AFF3, APEX1, APOBEC3C, APOBEC3F, APPL1, ARHGEF18, ARID1A, ARL11, ARL4C, ARNT, BCL11A, BTLA, C1orf162, CAMK1D, CD1D, CD72, CD83, CD84, CEMIP2, CHMP7, CHSY1, COL19A1, CR2, CRTC3, DGKD, DMXL1, DUSP6, FCER2, FCRL1, FOXO1, FOXP1, HECTD4, HMBOX1, HVCN1, IFITM2, ITGA4, JAK3, KBTBD2, KDM4C, KDM7A, LARGE2, MAP3K8, MFN1, MTHFR, MYADM, MYLIP, MYO7B, NCKAP1L, NFATC3, NIBAN3, NIPBL, NSD3, NT5C3A, OSGEP, PARP9, PDLIM1, PHACTR1, PHF11, PIK3C2B, PIK3CA, PIK3IP1, PPM1K, PRKCE, PTGER4, PTPN22, RASA2, RBL2, RNF41, RPS6KA3, RUNDC1, S1PR1, SAV1, SFSWAP, SH3BP2, SIDT1, SLA, SLC12A6, SLC38A1, SMAD3, SNX2, SNX29, SP140L, SRSF8, STIM1, TAPT1, TREML2, TRIM44, TSPAN13, TTC9, USF3, UTRN, VAV3, WDFY2, ZNF101, ZNF331

Column: media-4.xlsx-B_Cell_Signatures-Tonsil_Bm5
Caption: MAF, and both scored highly for a Tfh cell gene signature (Figure 2C,D, S4C, **Table S3**)
Genes (72): ABTB1, ACP5, ACSL1, ADAM8, ADGRE5, AHNAK, AKAP11, ARHGAP25, ARID5A, ATP2B1, BTN3A1, CAPG, CBFA2T3, CCDC50, CD82, CDC42EP3, CMTM6, CYRIA, DOCK10, EEIG1, EHD3, EMP3, FLNA, IRF5, ITGB1, ITGB7, IVD, IVNS1ABP, KYNU, LRRK2, MAP4, MIIP, MS4A7, MYO1F, MYO1G, NBEAL2, NLRC5, OAS3, PIK3R5, PIKFYVE, PLEKHO2, PLXNC1, PPM1M, PREX1, PSMB9, PTPN1, RAB31, RASSF1, RHBDF2, RUNX3, SCPEP1, SEMA4B, SEMA4D, SEMA7A, SIGLEC10, SLC12A9, SLC4A7, SLC75A1, SP140, ST3GAL5, TAP1, TARBP1, TCIRG1, TLE4, TNFRSF13B, TNFRSF1B, TNIP2, ULK3, VAV2, ZBTB20, ZBTB7A, ZDHHC14

Column: media-3.xlsx-CD4_T_Cells-gene
Caption: synovial tissue and blood samples identified 14 CD4+ T cell subsets (Figure 2A,B, S4A, **Table S2**)
Genes (1850): AAK1, ABHD14B, ABLIM1, ABRACL, ACAA2, ACADVL, ACAP1, ACAT2, ACOT7, ACP5, ACTB, ACTG1, ACTL6A, ACTN1, ACTN4, ACTR3, ACYP1, ADAM8, ADAR, ADD3, ADGRE5, ADGRG1, ADRM1, ADSL, ADTRP, AHCY, AHI1, AHNAK, AHR, AIP, AKAP13, AKIRIN2, AKNA, ALDOA, ALKBH7, ALOX5AP, ALYREF, ANAPC11, ANAPC15, ANAPC16, ANKRD12, ANKRD28, ANKRD44, ANLN, ANP32A, ANP32B, ANP32E, ANTXR2, ANXA1, ANXA11, ANXA2, ANXA5, ANXA6, ANXA7, AP1M1, AP2A1, AP2M1, AP2S1, AP3S1, APBB1IP, APH1A, APMAP, APOBEC3C, APOBEC3G, APRT, AQP3, AREG, ARF1, ARF3, ARF4, ARF5, ARF6, ARGLU1, ARHGAP11A, ARHGAP15, ARHGAP19, ARHGDIA, ARHGDIB, ARID4B, ARID5A, ARID5B, ARL4C, ARL6IP1, ARL6IP4, ARL6IP5, ARL6IP6, ARLN, ARPC1B, ARPC2, ARPC3, ARPC4, ARPC5, ARPC5L, ARRB2, ASF1B, ASPM, ATAD2, ATAD5, ATG3, ATP1A1, ATP1B3, ATP2B1, ATP2B4, ATP5F1A, ATP5F1B, ATP5F1C, ATP5F1D, ATP5F1E, ATP5IF1, ATP5MC1, ATP5MC2, ATP5MC3, ATP5ME, ATP5MF, ATP5MG, ATP5MJ, ATP5MK, ATP5PB, ATP5PD, ATP5PF, ATP5PO, ATP6V0B, ATP6V0C, ATP6V0D1, ATP6V0E1, ATP6V1F, ATP6V1G1, ATRX, AURKA, AURKAIP1, AURKB, B2M, BACC1, BANF1, BARD1, BATF, BAX, BAZ1B, BBLN, BCAP31, BCAS2, BCL11B, BCL2L12, BCL3, BCLAF1, BHLHE40, BIN1, BIN2, BIRC3, BIRC5, BLOC1S1, BOLA3, BRCA1, BRCA2, BRD2, BRI3BP, BRK1, BSG, BST2, BTF3, BTG1, BTG2, BTG3, BUB1, BUB1B, BUB3, BUD31, BZW1, C12orf57, C12orf75, C19orf53, C1QBP, C1orf162, C1orf35, C21orf58, CACYBP, CALM1, CALM2, CALM3, CALR, CAMK4, CAP1, CAPG, CAPN2, CAPZA1, CAPZA2, CAPZB, CARD16, CARHSP1, CAST, CBFB, CBLB, CBX3, CBX5, CCDC107, CCDC124, CCDC167, CCDC34, CCL4, CCL5, CCNA2, CCNB1, CCNB2, CCND3, CCNE2, CCNF, CCNH, CCNI, CCNL1, CCR7, CCT2, CCT3, CCT4, CCT5, CCT6A, CCT7, CCT8, CD151, CD2, CD247, CD27, CD28, CD2BP2, CD320, CD37, CD3D, CD3E, CD4, CD40LG, CD44, CD47, CD48, CD5, CD52, CD53, CD55, CD58, CD59, CD6, CD63, CD69, CD7, CD74, CD81, CD82, CD96, CD99, CDC123, CDC20, CDC25B, CDC37, CDC42EP3, CDC42SE2, CDC45, CDC6, CDCA2, CDCA3, CDCA4, CDCA5, CDCA7, CDCA8, CDK1, CDK2, CDK2AP2, CDK4, CDKN1A, CDKN1B, CDKN2A, CDKN2C, CDKN2D, CDKN3, CDT1, CELF2, CENPA, CENPE, CENPF, CENPH, CENPK, CENPL, CENPM, CENPN, CENPO, CENPP, CENPS, CENPU, CENPW, CENPX, CEP55, CEP57, CEP78, CFAP20, CFL1, CFLAR, CHAF1A, CHAF1B, CHCHD10, CHCHD2, CHD2, CHEK1, CHMP2A, CHMP5, CHMP7, CHST11, CHST12, CIAO2A, CIAO2B, CIB1, CIP2A, CIRBP, CISD2, CISD3, CITED2, CKAP2, CKAP2L, CKAP5, CKLF, CKS1B, CKS2, CLDND1, CLEC2B, CLEC2D, CLIC1, CLK1, CLN6, CLSPN, CLTA, CLTB, CLU, CMC2, CNBP, CNIH1, CNN2, CNTRL, COMMD4, COMMD6, COMTD1, COPE, COPS3, COPS9, COPZ1, CORO1A, CORO1B, COTL1, COX17, COX20, COX4I1, COX5A, COX5B, COX6A1, COX6B1, COX6C, COX7A2, COX7A2L, COX7B, COX7C, COX8A, COXFA4, CREM, CRIP1, CSE1L, CSK, CSNK1A1, CSNK2B, CSRNP1, CSRP1, CST7, CSTB, CTCF, CTLA4, CTNNAL1, CTNNB1, CTSA, CTSB, CTSC, CTSD, CTSW, CUTA, CXCL13, CXCR3, CXCR4, CYB5B, CYB5R3, CYBA, CYBC1, CYC1, CYCS, CYLD, CYRIB, CYTH1, CYTIP, DAD1, DAZAP1, DAZAP2, DBI, DBNL, DCAF7, DCPS, DCTN2, DCTN3, DCTPP1, DCXR, DDB2, DDIT4, DDOST, DDT, DDX11, DDX17, DDX24, DDX39A, DDX3X, DDX46, DDX5, DDX6, DECR1, DEK, DENND2D, DEPDC1B, DGKA, DHFR, DHRS4L2, DHRS7, DIAPH1, DIAPH3, DLGAP5, DNAJA1, DNAJB1, DNAJB11, DNAJC1, DNAJC15, DNAJC8, DNAJC9, DNMT1, DNPH1, DOCK8, DOK2, DPM2, DPP3, DPP7, DRAP1, DSN1, DSTN, DTL, DTYMK, DUSP1, DUSP2, DUSP4, DUT, DYNC2I2, DYNLL1, DYNLT2B, E2F1, E2F2, E2F8, EBNA1BP2, EBP, ECH1, ECT2, EDF1, EED, EEF1A1, EEF1B2, EEF1D, EEF1E1, EEF1G, EEF2, EFHD2, EID1, EIF1, EIF2AK2, EIF2S2, EIF2S3, EIF3A, EIF3D, EIF3E, EIF3F, EIF3G, EIF3H, EIF3I, EIF3K, EIF3L, EIF4A1, EIF4A2, EIF4A3, EIF4B, EIF4G2, EIF4H, EIF5A, ELAVL1, ELF1, ELMO1, ELOB, ELOC, ELOVL5, EMB, EML4, EMP3, ENO1, ENSA, EPB41, EPC1, EPSTI1, ERH, ERP29, ESCO2, ETFA, ETFB, ETHE1, ETS1, ETV7, EVI2B, EVL, EWSR1, EXOSC8, EZH2, EZR, FABP5, FAM107B, FAM111A, FAM111B, FAM177A1, FANCD2, FANCG, FANCI, FAS, FAU, FBL, FBLN7, FBXO5, FBXW5, FCMR, FCRL6, FDPS, FEN1, FERMT3, FGFBP2, FHIT, FIBP, FIS1, FKBP1A, FKBP3, FKBP5, FKBP8, FLNA, FLT3LG, FNBP1, FNBP4, FOS, FOSB, FOXM1, FOXP1, FOXP3, FTH1, FTL, FUS, FXYD5, FYN, G3BP2, GABARAP, GABARAPL2, GADD45B, GALM, GAPDH, GATA3, GBP1, GBP2, GBP4, GBP5, GCC2, GDI2, GEM, GET3, GGCT, GGH, GHITM, GIMAP1, GIMAP4, GIMAP5, GIMAP7, GINS2, GLG1, GLIPR1, GLIPR2, GLRX, GLRX3, GLUD1, GLUL, GMFG, GMNN, GMPPB, GMPS, GNA15, GNAI2, GNAS, GNB1, GNB2, GNG2, GNG5, GNLY, GOLPH3, GPAA1, GPBP1, GPI, GPR183, GPSM3, GPX4, GSTK1, GSTO1, GSTP1, GTF2A2, GTF2B, GTF3A, GTF3C6, GTSE1, GUK1, GUSB, GYG1, GYPC, GZMA, GZMB, GZMH, GZMK, GZMM, H1-2, H1-3, H1-4, H1-5, H2AC11, H2AC12, H2AC16, H2AC17, H2AC20, H2AC21, H2AC6, H2AC8, H2AX, H2AZ1, H2AZ2, H2BC9, H3-3A, H3-3B, H3C2, H3C3, H3C4, H3C8, H4C3, HACD3, HADH, HAT1, HAUS1, HAUS4, HCFC1R1, HCST, HDAC1, HDGF, HELLS, HERC5, HERPUD1, HIF1A, HIGD2A, HINT1, HINT2, HIRIP3, HJURP, HLA-A, HLA-B, HLA-C, HLA-DMA, HLA-DPA1, HLA-DPB1, HLA-DQA1, HLA-DQA2, HLA-DQB1, HLA-DRA, HLA-DRB1, HLA-DRB5, HLA-E, HLA-F, HMGA1, HMGB1, HMGB2, HMGB3, HMGN1, HMGN2, HMMR, HNRNPA0, HNRNPA1, HNRNPA2B1, HNRNPA3, HNRNPAB, HNRNPC, HNRNPD, HNRNPF, HNRNPK, HNRNPL, HNRNPLL, HNRNPR, HNRNPU, HNRNPUL1, HNRNPUL2, HOPX, HP1BP3, HPRT1, HSBP1, HSD17B10, HSP90AA1, HSPA1A, HSPA1B, HSPA5, HSPA8, HSPA9, HSPB1, HSPD1, HSPE1, IAH1, ICAM2, ICAM3, ICMT, ICOS, ID2, IDH2, IDS, IER2, IER3IP1, IFI16, IFI27L1, IFI27L2, IFI44L, IFI6, IFIT1, IFIT3, IFITM1, IFITM2, IFITM3, IFNG, IFRD1, IFT25, IGBP1, IGFBP4, IGFL2, IGFLR1, IKZF3, IL10RA, IL2RB, IL2RG, IL32, IL6R, IL6ST, IL7R, ILF2, ILF3, ILK, IMPDH2, INCENP, INPP4B, IQGAP1, IQGAP2, IRF1, IRF7, IRF9, ISCU, ISG15, ISG20, ITGA4, ITGAE, ITGAL, ITGB1, ITGB1BP1, ITGB2, ITGB3BP, ITGB7, ITK, ITM2A, ITM2B, JAK1, JAK3, JPT1, JTB, JUN, JUNB, JUND, KDSR, KEAP1, KHDRBS1, KIF11, KIF15, KIF20A, KIF20B, KIF22, KIF23, KIF2C, KIF4A, KIF5B, KIFC1, KLF2, KLF3, KLF6, KLRB1, KLRG1, KMT2E, KNL1, KPNA2, KPNB1, KRT10, KRTCAP2, KTN1, KXD1, LAG3, LAGE3, LAIR2, LAMTOR1, LAMTOR2, LAMTOR4, LAMTOR5, LAP3, LAPTM5, LASP1, LAT, LBH, LBR, LCK, LCP1, LDHA, LDHB, LDLRAP1, LEF1, LEPROTL1, LGALS1, LGALS3, LGALS9, LIG1, LIMD2, LIME1, LIMS1, LITAF, LMAN2, LMF2, LMNA, LMNB1, LMNB2, LPXN, LRPAP1, LRR1, LRRFIP1, LRRFIP2, LSM2, LSM3, LSM4, LSM5, LSM7, LSP1, LTAP1, LTB, LUC7L2, LY6E, LYAR, LYST, MACF1, MACROH2A1, MAD2L1, MAD2L2, MAF, MAGOH, MAL, MANF, MAP1LC3B, MAP2K3, MAP4K1, MAPKAPK3, MAPRE1, MAT2B, MATK, MAZ, MBNL1, MBP, MCL1, MCM10, MCM2, MCM3, MCM4, MCM5, MCM6, MCM7, MCRIP1, MCUR1, MDH1, MDH2, MEA1, MELK, MFNG, MGAT4A, MGST3, MICOS10, MICOS13, MIEN1, MIF, MIS18A, MIS18BP1, MKI67, MLEC, MND1, MPC2, MPDU1, MPG, MPHOSPH8, MRPL10, MRPL11, MRPL12, MRPL13, MRPL16, MRPL17, MRPL18, MRPL22, MRPL27, MRPL28, MRPL37, MRPL4, MRPL41, MRPL47, MRPL51, MRPL52, MRPL54, MRPL57, MRPS11, MRPS12, MRPS16, MRPS34, MRPS6, MSH2, MSN, MT-ATP6, MT-ATP8, MT-CO1, MT-CO2, MT-CO3, MT-CYB, MT-ND1, MT-ND2, MT-ND3, MT-ND4, MT-ND4L, MT-ND5, MT-ND6, MT1E, MT1X, MT2A, MTA2, MTCH2, MTHFD1, MTHFD2, MVP, MX1, MX2, MXD3, MYADM, MYBL2, MYC, MYCBP, MYCBP2, MYDGF, MYH9, MYL12A, MYL12B, MYL6, MYL6B, MYO1F, MYO1G, MZT1, MZT2A, MZT2B, N4BP2L2, NAA38, NABP2, NACA, NAMPT, NAP1L1, NAP1L4, NASP, NCAPD2, NCAPD3, NCAPG, NCAPG2, NCAPH, NCAPH2, NCF4, NCOR1, NCOR2, NDC80, NDFIP1, NDUFA1, NDUFA11, NDUFA12, NDUFA13, NDUFA2, NDUFA3, NDUFA6, NDUFA7, NDUFAB1, NDUFB1, NDUFB10, NDUFB11, NDUFB2, NDUFB3, NDUFB4, NDUFB6, NDUFB7, NDUFB8, NDUFB9, NDUFC1, NDUFC2, NDUFS2, NDUFS3, NDUFS5, NDUFS6, NDUFS7, NDUFS8, NDUFV1, NDUFV2, NEDD8, NEIL3, NENF, NFATC2, NFKBIA, NFKBIZ, NHERF1, NHP2, NIBAN1, NICOL1, NKG7, NKTR, NME1, NME2, NONO, NOP10, NOP53, NOP56, NOP58, NOSIP, NPDC1, NPM1, NR3C1, NR4A2, NRBP1, NRM, NSA2, NSD2, NUCB1, NUCB2, NUCKS1, NUCLEOLIN, NUDC, NUDT1, NUDT21, NUDT5, NUF2, NUP62, NUSAP1, NUTF2, OAS1, OASL, OAZ1, OCIAD2, ODC1, OIP5, OPTN, ORC6, OST4, OSTF1, OTUB1, P4HB, PA2G4, PABPC1, PABPN1, PAFAH1B3, PAICS, PAK2, PAQR4, PARK7, PARP1, PARP10, PARP8, PARP9, PARVG, PASK, PAXX, PBK, PBXIP1, PCBP1, PCBP2, PCED1B, PCLAF, PCMT1, PCNA, PCNP, PCNT, PDAP1, PDCD1, PDCD4, PDCD5, PDE4B, PDE4D, PDIA3, PDIA6, PEBP1, PELI1, PFDN2, PFDN5, PFKL, PFKP, PFN1, PGAM1, PGK1, PGM2L1, PHB1, PHB2, PHF1, PHF11, PHF19, PHLDA1, PHPT1, PHTF2, PIGT, PIGX, PIK3IP1, PIK3R1, PIM1, PIM2, PIM3, PIN1, PKM, PKMYT1, PLAAT4, PLAC8, PLEC, PLEK, PLIN2, PLK1, PLK4, PLP2, PLPP1, PLSCR3, PMAIP1, PMF1, PMVK, PNISR, PNRC1, POC1A, POLA2, POLD1, POLD3, POLE3, POLR1D, POLR2E, POLR2G, POLR2K, POLR2L, POLR3K, POMP, POP4, POP7, PPA1, PPDPF, PPIA, PPIB, PPIF, PPIH, PPM1G, PPM1M, PPP1CA, PPP1CC, PPP1R15A, PPP1R18, PPP2CA, PPP2R1A, PPP2R5C, PPP4C, PPP5C, PPP6R1, PRC1, PRDM1, PRDX1, PRDX2, PRDX3, PRDX4, PRDX5, PRDX6, PRELID1, PRF1, PRKAR1A, PRKCH, PRKDC, PRMT2, PRNP, PRPF19, PRPF38B, PRPF40A, PRPS2, PRPSAP1, PRR13, PRRC2C, PSAP, PSMA1, PSMA2, PSMA3, PSMA4, PSMA5, PSMA6, PSMA7, PSMB1, PSMB10, PSMB2, PSMB3, PSMB6, PSMB7, PSMB8, PSMB9, PSMC1, PSMC2, PSMC3, PSMC4, PSMC5, PSMD1, PSMD11, PSMD13, PSMD14, PSMD2, PSMD4, PSMD7, PSMD8, PSME1, PSME2, PSMG1, PSMG2, PSTPIP1, PTBP1, PTGER2, PTGER4, PTGES3, PTMA, PTMS, PTP4A2, PTPN11, PTPN2, PTPN22, PTPN4, PTPN7, PTPRC, PTPRCAP, PTTG1, PUF60, PXMP2, PXN, PYCARD, PYURF, R3HDM4, RAB11A, RAB11FIP1, RAB1B, RAB27A, RAB5IF, RAB8A, RABAC1, RABL6, RAC1, RAC2, RACGAP1, RACK1, RAD21, RAD23A, RAD51, RAD51AP1, RAD51C, RAD54L, RALGDS, RALY, RAN, RANBP1, RANGAP1, RAP1A, RAP1B, RASAL3, RASGRP2, RASSF1, RASSF5, RBBP4, RBBP7, RBBP8, RBCK1, RBIS, RBL2, RBM17, RBM25, RBM3, RBM39, RBM42, RBM8A, RBPJ, RBX1, RCAN3, RCC1, RCSD1, RECQL, REEP4, REEP5, REL, RER1, RESF1, RFC2, RFC3, RFC4, RFC5, RGCC, RGS1, RGS10, RGS2, RHBDD2, RHEB, RHOA, RHOC, RHOF, RHOG, RHOH, RILPL2, RIPOR2, RMI2, RNASEH2A, RNASEH2B, RNASEH2C, RNASEK, RNASET2, RNF149, RNF166, RNF167, RNF181, RNF187, RNF19A, RNF213, RNF7, RNPS1, ROMO1, RORA, RPA1, RPA2, RPA3, RPL10, RPL10A, RPL11, RPL12, RPL13, RPL13A, RPL14, RPL15, RPL17, RPL18, RPL18A, RPL19, RPL21, RPL22, RPL22L1, RPL23, RPL23A, RPL24, RPL26, RPL26L1, RPL27, RPL27A, RPL28, RPL29, RPL3, RPL30, RPL31, RPL32, RPL34, RPL35, RPL35A, RPL36, RPL36A, RPL36AL, RPL37, RPL37A, RPL38, RPL39, RPL39L, RPL4, RPL41, RPL5, RPL6, RPL7, RPL7A, RPL8, RPL9, RPLP0, RPLP1, RPLP2, RPN1, RPS10, RPS11, RPS12, RPS13, RPS14, RPS15, RPS15A, RPS16, RPS17, RPS18, RPS19, RPS2, RPS20, RPS21, RPS23, RPS24, RPS25, RPS26, RPS27, RPS27A, RPS27L, RPS28, RPS29, RPS3, RPS3A, RPS4X, RPS5, RPS6, RPS7, RPS8, RPS9, RPSA, RRM1, RRM2, RRP7A, RSF1, RSL1D1, RSL24D1, RSRP1, RTF2, RTKN2, RTN3, RTN4, RTRAF, RUNX3, RUVBL2, S100A10, S100A11, S100A4, S100A6, S1PR4, SAC3D1, SAE1, SAMD3, SAMD9, SAMD9L, SAMHD1, SAMSN1, SAP18, SARAF, SARNP, SASH3, SAT1, SATB1, SBDS, SCAMP2, SCCPDH, SCP2, SDCBP, SDF2L1, SDF4, SEC11A, SEC11C, SEC13, SEC61B, SEC61G, SEC62, SELENOH, SELENOK, SELENOT, SELENOW, SELL, SELPLG, SEM1, SEPTIN11, SEPTIN6, SEPTIN7, SEPTIN9, SERBP1, SERF2, SERINC1, SERP1, SERPINB1, SERTAD1, SESN3, SET, SF1, SF3B1, SF3B2, SF3B4, SF3B5, SF3B6, SFPQ, SGK1, SGO1, SGO2, SH2D1A, SH2D2A, SH3BGRL, SH3BGRL3, SHCBP1, SHFL, SHISA5, SHMT1, SHMT2, SIRPG, SIT1, SIVA1, SKA1, SKA2, SKA3, SKAP1, SKP1, SLA, SLAMF1, SLBP, SLC16A3, SLC1A4, SLC1A5, SLC20A1, SLC25A11, SLC25A3, SLC25A5, SLC25A6, SLC29A1, SLC2A3, SLC38A1, SLC43A3, SLC75A1, SLIRP, SMARCA2, SMARCB1, SMARCE1, SMC1A, SMC2, SMC3, SMC4, SMCHD1, SMDT1, SMIM26, SMS, SNF8, SNRNP25, SNRNP40, SNRNP70, SNRPA, SNRPA1, SNRPB, SNRPC, SNRPD1, SNRPD2, SNRPE, SNRPF, SNRPG, SNRPN, SNU13, SNX10, SNX3, SNX5, SNX6, SNX9, SOCS1, SOCS3, SOD1, SON, SP100, SP110, SPAG5, SPATS2L, SPC24, SPC25, SPCS1, SPCS2, SPDL1, SPN, SPOCK2, SPPL2A, SPTAN1, SQOR, SQSTM1, SRA1, SRGN, SRI, SRP14, SRP9, SRRM2, SRRT, SRSF10, SRSF11, SRSF2, SRSF3, SRSF4, SRSF5, SRSF7, SRSF9, SSBP4, SSNA1, SSR2, SSR4, SSRP1, SSU72, ST13, STAM, STAT1, STAT3, STIL, STING1, STIP1, STK10, STK17A, STK17B, STK4, STMN1, STOM, STOML2, SUB1, SUCLG1, SUMO1, SUMO2, SUMO3, SUN2, SUPT16H, SURF4, SUZ12, SYNCRIP, SYNE1, SYNE2, SYNGR2, SYT11, SYTL3, TACC1, TACC3, TADA3, TAF15, TAGAP, TAGLN2, TALDO1, TAP1, TAPBP, TAX1BP1, TBC1D10C, TBC1D4, TBCA, TBCB, TBX21, TC2N, TCF19, TCF25, TCF7, TCP1, TEDC1, TENT5C, TERF2IP, TESC, TEX30, TFDP1, TGFB1, TGIF1, THEMIS, THRAP3, TIGIT, TIMELESS, TIMM10, TIMM8B, TIMP1, TK1, TLE5, TLN1, TMA7, TMBIM6, TMC8, TMCO1, TMED2, TMED9, TMEM106C, TMEM109, TMEM123, TMEM14A, TMEM14B, TMEM14C, TMEM160, TMEM167A, TMEM179B, TMEM219, TMEM230, TMEM258, TMEM50A, TMEM59, TMPO, TMSB10, TMSB4X, TMX1, TMX4, TNFAIP3, TNFRSF18, TNFRSF1B, TNFRSF4, TNFSF10, TNFSF8, TNIP1, TNIP2, TNRC6B, TOB1, TOMM20, TOMM22, TOMM5, TOMM6, TOMM7, TOP2A, TOPBP1, TOX, TOX2, TPGS2, TPI1, TPM3, TPM4, TPP1, TPST2, TPT1, TPX2, TRA2B, TRABD, TRABD2A, TRADD, TRAPPC1, TRAPPC5, TRAT1, TRIM22, TRIM28, TRIP13, TRIR, TRMT112, TRNAU1AP, TROAP, TSC22D3, TSEN54, TSHZ2, TSPO, TSPYL2, TSTD1, TTC39C, TTF2, TUBA1A, TUBA1B, TUBA1C, TUBA4A, TUBB, TUBB4B, TUBG1, TUFM, TWF2, TXN, TXNDC17, TXNIP, TYMP, TYMS, U2SURP, UBA1, UBA2, UBA52, UBB, UBC, UBE2A, UBE2B, UBE2C, UBE2E3, UBE2I, UBE2L3, UBE2L6, UBE2N, UBE2S, UBE2T, UBE2V1, UBL5, UBR7, UBXN1, UBXN4, UCP2, UFC1, UFD1, UHRF1, UQCC2, UQCR10, UQCR11, UQCRB, UQCRC1, UQCRH, UQCRQ, USP1, USP15, USP39, UXT, VAMP2, VAMP8, VASP, VBP1, VCP, VDAC1, VDAC2, VDAC3, VIM, VKORC1, VOPP1, VPS29, VRK1, WARS1, WDHD1, WDR1, WDR54, WDR76, WDR83OS, WIPF1, WNK1, WSB1, XAF1, XBP1, XRCC5, XRCC6, YBX1, YEATS4, YIF1B, YIPF3, YME1L1, YPEL5, YWHAB, YWHAE, YWHAH, YWHAQ, YWHAZ, ZAP70, ZBTB38, ZC3HAV1, ZCRB1, ZDHHC12, ZEB2, ZFP36, ZFP36L1, ZFP36L2, ZNF207, ZNF292, ZNF331, ZNF367, ZNF706, ZWILCH, ZWINT, ZYX
